Paper: PMC8322058
Gene lists read by software from the paper's tables and supplementary files (Rummagene). Names were converted to human gene symbols, whatever the organism studied; row order is not kept.

Column: 41419_2021_Article_4039.nxml--Gene_name
Caption: (COXI), as well as for mitochondrial RNAs (mtRNAs), mitochondrially encoded NADH:ubiquinone oxidoreductase core subunit **1**  Sequences utilized in this studyPOLRMTND1UQCRC2NDUFB8CYBCOX1GAPDHsgRNAPOLRMT sgRNA
Genes (6): MT-CO1 NDUFB8 MT-ND1 UQCRC2 POLRMT GAPDH
